Paper: PMC11854808
Source: Rummagene, which extracts columns of genes from supplementary tables. Genes are given as human symbols even where the study used another organism, and not in the table's order.

Column: genes-16-00122.nxml-Table_3-Gen; genes-16-00122.nxml-Table_4-Gen
Genes (6): DNAH6, GHR, MMP15, MMP17, S100B, ZCCHC14
